Source: Rummagene, which extracts columns of genes from supplementary tables. Genes are given as human symbols even where the study used another organism, and not in the table's order.

Genes (5): KRT5, KRT4, KRT1, KRT7, KRT3
Column: cia-14-1631.nxml--Index
Caption: napping (k7), and other abnormal night-time behaviors (k8). The NPI-sleep questionnaire is summarized in **Table 1**  NPI-sleep questionsK1K2K3K4K5K6K7K8

Paper: PMC6750709
